Gene lists read by software from the paper's tables and supplementary files (Rummagene). Names were converted to human gene symbols, whatever the organism studied; row order is not kept.

Genes (1390): SYNJ2, SYT12, SEPTIN4, SVOP, NFE2L3, TSPAN8, TTYH2, RIMS4, LAMB1, MKX, ABHD8, NEK3, FAM227B, SLC22A10, RSPO3, ARRDC2, KCNB2, DTHD1, CHRM3, SLC44A1, SLCO4C1, PDE4A, IGSF3, FADS6, TLL1, CYP7B1, UNC5CL, GPR83, ANKRD40, S1PR5, ANKRD34C, MTUS1, CCNE2, AGAP2, FFAR1, PAX7, ADGRE2, PANX2, KLHL14, FBXO41, LRRC53, POLQ, SMYD2, MARCKSL1, COL5A2, KCNK9, SHROOM4, NMNAT2, LRFN5, CCN3, ZNF215, GPR37, ELOVL4, DNAJC5G, KIAA0513, MAP2, PRAM1, GPR26, SEPTIN10, TRIM59, EPN3, LRFN2, DUOXA1, RGS7BP, CALHM1, ABCG4, MYOT, PMP22, GALNT9, AKAP12, APLN, MID1IP1, AMPH, SLC25A13, PPP1R14A, ADCYAP1, STYK1, NSG2, MVB12B, SYNGR2, TMEM278, CDC42EP2, MYO9B, CRB2, SCN4B, IPCEF1, GABRD, UGT8, TMEM266, HCN1, NXPH2, SYT4, S100B, GPRASP2, KCNIP4, CDS1, HPCA, SHANK1, RAB7B, PLIN3, FLRT3, SLC7A10, ADAMTS4, NEFL, TBC1D12, SAMD5, UNC13A, PCP4L1, TRPV6, GRIN2A, ANGPT1, GAD2, RAB27B, CHGB, DEPDC7, ONECUT2, SH3TC2, GPD1, ICAM5, EPHB6, GPAT3, F12, CLSTN3, AQP1, TAFA2, LPAR4, SYNE3, TAFA4, PDP1, PCDH8, TNC, HTR3B, ST18, ACTL6B, FAM222A, KCNT1, AIF1L, EVI2A, DDN, SMIM32, PTGES3L, P2RX5, HHIP, RGS17, GALNT17, TMEM130, SLC16A9, SOX8, FHL2, ACP7, PACSIN3, ST8SIA3, FOXN2, CACNG8, PPP3R2, ABRACL, SYN2, CARD14, WSCD2, LIPA, SNX22, SNAP25, LPAR3, HTR1B, LRRC2, CNDP1, DOK6, PPP1R14C, CDC42EP3, MAST1, RIMBP2, VWA5B2, OSBPL6, EGR4, ENPP6, FMNL2, RBFOX1, ELAVL2, BSPRY, NCALD, ADARB2, GJC2, RET, RSPO2, UBE2QL1, CDH1, KIAA1755, BMAL2, KEL, TDRD5, FRAS1, USP54, NPY, UNC80, FAXC, GIPR, DLGAP2, CCDC184, RAB15, GABRB3, IGSF1, CPNE4, C18orf54, CPLX2, KCNG3, NELL2, C10orf90, CATSPERT, FA2H, CAPN9, ADCY1, IQSEC3, CORO6, HTR5A, AGBL4, HSPA2, ZNF536, SSX2IP, TMEM79, CNP, PLPPR1, SPRN, PNMA8B, PCSK2, MARCHF4, NLRP2, SYNPO, PXK, CKMT1B, TRIM54, COL9A2, SH2D1B, PCSK6, SEPTIN3, MCHR2, GPR62, PITPNM1, SLC27A6, RSPH14, SLC25A41, CNNM1, GRB14, SERINC5, GABRB2, BDNF, PLEKHG3, EPDR1, CLCA4, NRG1, PROX1, MGAT5B, SSTR3, TF, RASD1, RNF148, TESK2, MAPK13, CAPN13, PHF24, RORB, DDO, TRMT9B, C4orf54, GAB1, TTC9, PLP1, PRSS16, RAI14, MINDY1, KCNK3, UNC5D, LHPP, GLTP, ALCAM, IGSF22, RBP7, ULBP2, NRIP3, KCNF1, SFR1, ANKRD18A, CPLX1, CACNB3, KHDC1, NNMT, BICDL1, CAMKV, SERPINI2, TYRP1, SCN2A, PLXNB3, OR7D2, CD44, LDB2, MBP, PPP3CA, MEPE, PACSIN1, GRAMD1B, ZBBX, FGF10, RTN4RL2, KCNJ4, DOCK5, PTPRN, TMEM74B, BEND4, NDST3, CAV1, AGPAT4, RDX, ENTPD3, FREM3, NEK10, STMN2, TMEM144, KCNH4, CHST3, DBNDD1, PIF1, COL18A1, PKNOX2, MPP7, TACR3, WIPF1, TTC9B, TMEM273, DNM1, NCEH1, CHST6, FGF14, CCR10, PTGER3, GREB1L, TUBA4A, GRIN1, CRYBG3, CACNB2, GPR176, CCNA1, NUDT11, UNC13C, JUP, ADM, HAPLN1, AMER3, LOXHD1, PPL, MKRN3, CDCA5, PPM1E, ERLN, SGPP2, VSTM2A, FBLL1, ASAH2, SCN1A, SHC4, FAM107B, ARL4C, GRM2, KCNH8, SNCG, HOOK1, CYP4X1, RARB, GALNT6, PIEZO2, PTPRH, INPP5J, CAMK2A, CDH18, CSRNP3, INA, RRAD, REEP3, TCHH, C2orf80, SHH, C1orf115, FRMPD4, FMO4, CNTNAP4, FRMD4B, MOG, UACA, SH3GL2, TNNT2, LMTK1, IL36R, SNPH, CYP4F12, TPH2, KRT5, ZMAT4, TPBG, SH2D5, CYP27A1, LRRN3, SPTBN2, PLCXD2, EDA2R, GJB6, TMCC3, SFT2D2, RAB3A, KLF5, SLC6A17, EFCAB12, SDR16C5, VSTM2L, PAK6, CLIC4, RHOU, PLEKHB1, BCAS1, RAD51AP2, TSPAN13, SLC5A11, APLNR, KIAA1549L, TJP2, VSTM5, SPEF1, LLGL2, FLT3, MATK, DNAH17, SNCB, ROPN1L, RASGRP1, GLIPR2, SPSB1, CUX2, COL4A5, VCAN, MOSPD2, ANXA6, CMTM5, USH1C, BNC2, EHF, GPIHBP1, ATP2B3, GLS2, CACNA1H, NDRG4, GDF7, CNTN3, CORO2A, LRRC73, FAM153A, CPB1, QRFPR, HK2, HECW1, KCNQ3, NSF, SRPK3, CCDC39, EGR1, SLC25A22, NETO1, KLHL29, KCNV1, CHD7, DLGAP3, P2RX7, LIMK1, PDE8A, CTXN3, PCDH19, CHRNB3, CADPS2, EPHA5, PRIMA1, MEF2C, KCNAB2, TESPA1, MYRF, ITPR1, ABI3BP, FBXO40, KANK4, NDRG1, OTUD7B, COL26A1, MPPED1, CYB5R2, MAMDC2, MAGT1, TMEM139, PRKCG, PREX1, KCNQ2, H2BC18, OCIAD2, NINJ2, ITPKA, PTPRN2, GREM2, EXTL1, TRIM56, EDIL3, PATE2, MRAP2, FGF9, KRT222, QKI, NYAP2, SLC9B1, ASPA, TRIM7, TCP11L2, MYO1D, PKD2L1, SHISAL1, NRGN, KCNQ4, TDO2, INSM2, FAM246C, RERG, JPH3, IL34, RHEBL1, DRGX, KCNJ2, TUBB2A, ADAMTS7, SV2C, DPYD, CCK, CACNG2, SHC3, SYT13, PNMA2, MARCHF11, WDR49, TANC1, MTMR10, RASGRP3, ABCC12, MYO15B, SYT1, DISP2, MOBP, CPNE7, STAR, CALY, IP6K3, CRLF1, TAGLN3, ACSL6, KCNA4, TTC39B, UNC5A, TRPM2, RAB37, WIF1, ELF4, PRSS12, SHROOM1, RHOG, ITGBL1, ERBB3, EGR3, LCN15, GLRB, SYTL5, NWD2, TMEM235, SFRP2, ZNF804A, SYT5, TRPM6, EFNA3, DACH2, CA2, CACNB4, KCNB1, HRH3, HOXD1, CUEDC1, ABCD2, SCAND3, RPH3A, KCNH7, ACTL6A, FBXL16, STAT4, SPMIP4, LAYN, TMEM165, GUCY1B1, MLLT11, ADRA1D, H2BC21, MAP3K9, NIPAL2, NKX2-2, CREB5, PCLO, VAMP3, TLCD3B, CXCL14, PIANP, UBXN10, FOLH1, SCUBE1, MAP7D2, GNB5, SRRM4, NAPB, SGK1, FAM124A, OLFM1, PLIN1, MATN2, PSD, ABCG8, SYP, UHRF1, PRKAR1B, CD8A, BSN, DUOX1, NPM2, C3orf52, C10orf105, RTKN, EPHA6, PLD1, CDHR2, TCF7, SRPX, SH3BP4, SRRM3, SPATA13, VRK2, C21orf91, COL16A1, HHATL, BLACAT1, EFS, HPN, GRM7, OLFM3, RFTN2, HTR2A, TAFA1, SMIM43, CD38, DBNDD2, GPRC5B, IGFBP5, CHADL, TRANK1, RBFOX3, COL9A3, JAM3, NKX6-2, NRN1, XK, CHGA, PTPRT, SERPINE1, KLHL4, APOD, L1CAM, UBE2T, CAMSAP3, OPCML, SYCE1, SCRT1, SHTN1, SLC12A5, RASL12, SEMA3B, SLC8A1, PRKAR2B, PVALB, AKAP5, ZDHHC9, PHLDB1, FAM163B, KIF3C, GPR150, CNTN5, SYT16, SPTSSB, ZEB2, CAPN3, JAKMIP1, RGS4, MBOAT1, CERS2, NCS1, SIAH3, HTR2C, PLS1, SOX10, SOWAHB, EFHD1, SLITRK3, BUB1B-PAK6, JADE3, CBLN2, SLCO1A2, HUNK, SYN3, VIP, ST8SIA5, MEIS1, GAB2, SYT2, LITAF, CLGN, CHRM2, SLC45A3, HSPA4L, DOCK10, GJB1, SLC17A6, ELOVL1, RBM24, PIRT, OPALIN, TP53TG5, CTSV, CHRM5, SYBU, RASSF2, H4C1, DPYS, RNF43, KIF13B, FAT3, GLRA3, FAM187A, GABRG3, MAGEE2, NEUROD6, CADPS, LNX1, ID3, TMEM125, ADGRL2, CFAP74, SV2B, HCN4, FAM81A, BEST1, DPYSL5, CCDC3, ICOSLG, GNG3, RFPL2, SIX4, TNFRSF25, CYB561, CHAC1, NEFM, SLAIN1, ARHGAP23, KCNJ6, FLNC, HOGA1, LDB3, LIN28B, SLC31A2, ARL4D, CCSER1, GCNT4, ADAMTS1, LPAR1, HS3ST1, TCERG1L, BEX5, LRTM2, NPC1, ANKRD2, ASAH2B, EMX1, CDK14, FIBCD1, MAL, GABRA1, VMAC, KIF12, NEURL1, SAMD3, QPCT, SELL, LINGO2, JPT2, ELAVL4, RAB3C, CGREF1, ENTREP1, CABP1, GLDN, CAMK4, CPNE2, TNNT1, FAXDC2, PIP4K2A, STS, PPP3R1, CHN1, HOMER3, DCAF12L2, TTC39A, TUBB3, RFFL, CNTN2, AMOTL2, STEAP1B, CHRAC1, STX1B, NGB, VSNL1, ZBED3, NTN1, KIF6, SEMA6A, KLHDC8A, TMEM98, TMEM140, CRYAB, DNAAF19, ADAMTS18, PLEKHH1, ENTREP2, LRATD1, PLEKHD1, TMTC2, PCP4, CAMK1D, GPR158, DSC1, LIPC, SCN8A, PCBP4, PACC1, TRAF4, CHRM4, CAMKK1, NCKAP5, COL23A1, GDAP1L1, COL22A1, ENC1, OSBPL10, OLIG1, SNX31, POU2AF1, STXBP5L, GABRA4, C1QL3, RNF125, FAM78B, TFEB, TMEM35A, CAP2, C1orf198, KNG1, TGFA, KCNK4, TFR2, ZNF385B, NEUROD2, SULT4A1, CDK19, NHSL3, SLC12A8, SLC2A13, HSPB3, PRRG1, MAS1, OPN3, PTPN3, SLC6A9, POSTN, KCNH3, CLDND1, ST6GALNAC5, CABLES1, SMOC1, TMC7, PLPPR5, PTGER4, OGDHL, DRP2, ZNF697, SLC4A10, KIF17, PRR18, ANP32B, TMIGD3, DCAF4L1, LCTL, ABCA8, PRRG3, TDRD1, GUCY1A2, KCNG1, GJD2, GRIN3A, PRMT8, ADIPOR2, SLC60A1, RALYL, GPLD1, NUPR1, CNTNAP1, TPX2, GLT1D1, IGLON5, FGF13, LRP2, FAM241B, CACNA1B, TBC1D9, FBLN7, SCRT2, CDK18, HS6ST3, OLIG2, TJAP1, MAGEL2, C4B, LAMP2, PSEN1, CPNE9, CLDN11, KCNS2, GABRA5, GRIN2B, CRACDL, RIMKLA, MICAL2, CA7, N4BP3, SLC12A1, SPOCK3, GAP43, PI16, ANLN, PLLP, CELF3, KCNJ12, SYT3, MEST, LRRC63, NAP1L5, GSN, ELMOD1, THY1, RGS16, SLITRK4, NEFH, SULT1A2, KCNS1, ATCAY, SORCS1, MAP7, PGAM2, EPHX4, BMP3, TRABD2A, CREG2, CAMK1G, PDK4, THBS2, SNAP91, GABRA3, HS3ST2, POU6F2, GABRG2, SLC7A4, PDE1C, CHRNB2, CDK5R2, PKP4, KCNA2, TMEM271, TUBA8, TSHZ2, SLC17A7, MAL2, TPPP3, SLC30A3, ENOSF1, MICALL1, CLVS2, OCA2, CNN2, ENPP2, PAQR4, DLGAP1, VGF, CCNB3, ERMN, TUBA1A, KCNN1, SPARC, ADGRE5, LGALS3BP, RTKN2, PTH2R, TRHDE, CBLN1, RELL2, GLIS1, LAMP5, TGFB3, ATP2B2, C1QTNF4, CSF1, ISG20, CD22, PLAAT3, GPR61, CACNG3, NCDN, MUC19, LYPD8, STAC2, MAP3K11, NIPAL4, ANGPTL2, SIRT2, PRR16, TRPC5, ARRDC4, SYNGR3, CECR2, CSDC2, PHOSPHO1, NDE1, CHSY3, PRSS3, STEAP2, DIPK2B, PPFIBP2, RNASE1, CENPF, CACNA2D2, ATP8A2, SLC35D2, RAPGEFL1, OPRM1, ZNF488, GFRA2, FGF12, FNDC5, C1QTNF2, BASP1, FNTB, EFNA1, ASB2, ACOT4, LSMEM2, PAQR9, UNC5B, LRRC1, PTPN5, CHRM1, ANK1, SERTM1, ANKRD30BL, CCDC68, GLI1, KCNH1, FLRT2, SLC32A1, HAPLN4, MCHR1, ADD2, RIMS3, HSD17B1, CD24, TP53INP2, KIF1C, GPR22, MYO1E, TYMS, SLC13A5, SOHLH1, FAM162B, DMBT1, LMO4, AKAP19, FGFR2, ANKRD18B, NAP1L2, TXK, MYADML2, FZD5, PNPLA5, MMP24, DLL1, SLC4A2, CYP26B1, PLCB1, ZNF385D, ACSL1, B4GALNT1, BMPER, TRPV5, MAG, FGF5, KCNC3, CBLN4, B4GALT6, COL4A6, EQTN, WNT10B, MAGEC3, TENM2, OR2AG2, OR6A2, PDE11A, AHNAK2, RHBDL2, CPM, ATP10B, PLPP2, CDKN1C, VWA7, EEF1A2, KCNA1, KCTD16, CLMN, NGFR, GLB1L3, RTN4RL1, DAAM2, SHISA2, FOS, BCL11A, SALL1, C4A, SYPL1, AMER2, HIPK2, CKMT1A, CRYM, GAD1, CYP2J2, ADAMTS9, ADAM23, SCN7A, EPHA4, RAD21L1, VWC2L, CERCAM, ESRRG, RUSC1, SPTB, NCR3LG1, SGK2, PIK3R3, ADAMTS16, GAL3ST1, ZFP36, ROS1, SFRP1, HIP1, KLK6, LRIG3, ADA, THRB, LSM11, ATP1A3, CDH7, APLP1, OTOGL, CFAP47, SMAD9, MBNL3, PGM2L1, SLC6A7, TUNAR, H2AJ, PAIP2B, B3GALT1, SMIM5, RGS1, CLSTN2, MAP4K4, CACNA1G, ITGA2, NRSN1, CERKL, RXFP1, IL1RAPL2, FAM135B, LLGL1, LIPE, MYO15A, CNGB1, LGI2, LDLRAP1, ANO3, GINS4, DMTN, KCNJ3, MOB3B, SPOCD1, PCDH7, HS6ST2, CRH, RGS6, RNF133, GABBR2, RFX8, STXBP1, POPDC1, ANKRD33B, LUZP1, TSPAN15, MTUS2, ZHX2, SEMA4D, CNTN4, SUSD4, POU3F1, RAB17, ANKEF1, COL12A1, GPR149, CHD5, SLC22A9, ZCCHC24, CCDC177, PARM1, HSD17B3, CCDC150, REEP1, PADI2, USP50, CRHR2, SYN1, PDE1B, SAMD11, TMEM151B, MCM5, ST8SIA1, MAN2A1, DDR1, TMC6, GPR162, KCNH5, ATF3, H1-1, PTCHD4, LCAT, SP9, PTPN20, FOSB, SLC26A4, SERPINF1, DCLK1, FRMPD2, RIT2, SOSTDC1, AFMID, SCD, CDH19, SLC26A8, PTPRQ, C4orf50, REEP2, CD9, RAB6B, PITPNM3, TWIST1, C3orf80, PLEKHG4, SLC1A6, CCKBR, CA14, SYT7, GREM1, ARSI, PLPP4, SPP1, CACNA1I, ARK2C, SELENOP, VWC2, DIO2, STX1A, LACC1, GULP1, HMSD, LGR5, TXNIP, ARHGEF37, ABTB2, NFATC1, PWWP3B, CCNO, CADM3, SERPINA3, CDH22, CNTN6, PDE6B, MAP6D1, FGF1, GALNT15, KCNC1, PPFIA3, CYP4F3, EIF4E1B, KCNQ5, BTBD16, C11orf87, KIF19, BOK, PLOD3, PHYHIP, SYNPR, CLEC2L, RNF128, CAVIN1, CPAMD8, OPRD1, CFTR, PNMA3, DLX1, DMRT2, PIP5KL1, ADAM11, PPFIA4, WHRN, VWDE, RRBP1, CCDC141, SYNGR1, SV2A, FSTL4, VWA1, PRR5L, SHANK2, GPR68, NRAP, LIN7A, HAPLN2, FAM114A1, BEAN1, PRPH2, SNX10, CDC42EP1, CARNS1, NSG1, SEPTIN5, PCSK1, NELL1, CTNNA3, ABCA2, DIRAS1, SMPX, PTMA, PLXNA4, CPXM2, RTN2, KLK7, MPP4, ABTB3, TMEM63A, ADAMTS14, NPFFR2, PRICKLE1, ELN, MYOZ3, PLK2, XKR7, KCNC2, HEPACAM, CR1, LAMA1, TBC1D30, CBR1, PAQR6, SLC26A9, TRNP1, FAR2
Column: 41598_2021_99760_MOESM2_ESM.xlsx-S13_DEG_AD_SUPxSWM-Unnamed_2
Caption: low-quality reads, an average of ~ 107,166,000 reads per sample was obtained (Supplementary Table **S1**)  Supplementary Information 2

Genes (465): OPRK1, KCNC2, KCTD16, PSD, RPH3A, SCN8A, ISLR, GRHL1, SLC12A5, PGAM2, NWD2, ENC1, STAR, FBXO40, SHANK2, NMNAT2, ITPR1, TTC6, SOSTDC1, DNAJC5G, PTPN3, CDK5R2, PTPN5, CAMKV, RNF148, KCNAB2, PLXNA4, CACNA1G, ICAM5, ELMOD1, TTC9, L1CAM, APLNR, GABRA5, RAD51AP2, UNC5A, EGR1, PRR36, SYN1, CACNA1B, IL12RB2, CBLN4, STC2, THY1, NEK10, KCNS1, LOC128125818, FEZF2, TAFA1, MBOAT1, TRIM17, CLGN, TNFRSF25, SPRN, C2orf80, RAB3C, MAMDC2, SLC26A4, RET, SULT4A1, CELF3, HCN1, CHRM3, OR6A2, BMP3, CKMT1A, SVOP, ITPKA, LNX1, NUDT11, ST8SIA3, SNTG2, SMIM43, SLC27A6, UBE2QL1, MAS1, INA, RAB6D, LINGO2, MPP4, ADAM11, DDN, LRRC53, DACH2, STAT4, ST8SIA5, KCNK4, KCNIP4, KRT17, BDNF, CCKBR, GPR22, JPH3, FOSB, MCTP2, CFAP92, MGAT5B, SMPX, GRIN1, CAMSAP3, MYADML2, DRP2, ATP2B1, FRAS1, SLITRK4, EFCAB12, CPNE4, CPNE9, MARCHF4, UNC13A, MRAP2, GPAT3, ADAMTS16, CHRNB2, GREM2, LRRC73, ANKRD30B, SYT4, THEMIS, SLC22A13, HCRTR2, EPHX4, CA7, PPP1R14C, SERTM1, AMER3, CCK, NRAP, RGS4, CCNO, SLITRK3, RTN4RL2, N4BP3, CDH12, B4GALNT3, CYP4F12, TUBA8, MARCHF11, CHGB, EGR4, NSG1, CPAMD8, HOXD1, SOHLH1, COL26A1, GRIN2A, TNNT2, SDR16C5, ROS1, ST6GALNAC5, PCSK1, NGEF, PRSS35, RTKN2, PHOSPHO1, CRACDL, NR4A3, VSTM2L, SYT5, CPXM2, TYRP1, DRGX, OCA2, ATP2B2, FGF9, SMIM32, IQSEC3, NPTX1, SLC13A5, ZNF503, HOOK1, DCAF12L2, ANKRD2, RNF133, RASGRP1, POSTN, NELL1, XKR7, LY6H, PRSS3, DLGAP1, MCHR2, DIRAS1, EGR3, GCNT4, NEFM, ABCG8, FAM163A, CHGA, ABRACL, F12, DUOX1, B4GALNT1, WNT10B, NIPAL2, PAX7, SATL1, MEIS3, TMEM271, TCHH, KCNA1, CHN1, PACSIN1, SHC3, CACNB3, F5, SACK1D, CRH, GDAP1L1, KCNB1, PTGER3, TBR1, VWA7, DIRAS2, KCNT1, RRAD, CHAC1, CCDC92B, MCTP1, H4C1, RAB3A, GPR150, C1QL3, FBXL16, AQP9, PATE2, HUNK, ATF3, OLFM3, MCHR1, ANKRD33B, SERPINA3, CREG2, GLP2R, LRTM2, SYT1, PTGES3L, GJB6, ITGBL1, SULT1A2, BLACAT1, DMTN, CDH9, BSN, ADCYAP1, SCN3B, RAPGEFL1, C11orf87, OR7D2, P2RX5, NETO1, INPP5J, ROPN1L, ISLR2, SYT3, TAFA4, CLVS2, GALNT9, HPCA, IGSF22, STX1A, LOXHD1, FAM153A, TRIM54, NLRP2, TPX2, ADD2, RIMS3, DLGAP3, C1orf115, PHF24, COL23A1, USH1C, ZBBX, CPLX2, CRLF1, SLCO4C1, RASEF, CHRM1, CACNG8, DNAAF19, CACNB2, GFRA2, SH3GL2, SOWAHB, ULBP2, TMEM130, GABBR2, GAP43, CHRNB3, RNF43, CPNE5, TTC39A, ZNF804B, SLC6A7, FAM187A, LYPD8, SLC22A10, KCNC1, SUSD4, CLSTN2, SCN4B, STYK1, HAPLN4, TMEM233, TRPC5, GLIS1, TXK, SLC4A10, ABCC12, TDRD5, GRIN2B, SNCB, OR2AG2, OLFML2B, TNNT1, FGF10, TRHDE, KIF12, CDHR2, PTH2R, SCRT1, TNIP3, ACTL6B, INSM2, VASH2, SYNPR, SNAP25, ATP2B3, C5orf34, DOK6, TESPA1, PRMT8, ANKRD34C, KLHL14, SYN2, VSTM5, NELL2, NPFFR2, KLK7, GLB1L3, BMAL2, KCNF1, PRRG3, SLC6A17, ZMAT4, ENTPD3, SHISAL1, KCNH4, SH2D1B, SMYD1, KCNH3, SERPINF1, PCSK2, SP9, VWDE, DUOXA1, RBFOX1, KCNK9, RXFP1, CAMKK1, TSPAN8, MAPK13, FHL2, RASL11B, SLC22A9, IL1RAPL2, KIAA1549L, FSTL4, PIRT, RHEBL1, PNMA5, DNM1, NTSR1, KCNS2, VSNL1, C4orf50, MAL2, GABRA4, SYNPO, ADAMTSL1, SLCO2A1, ADCY1, CAP2, KANK4, DLGAP2, SH2D5, PDE4C, EXTL1, GABRG2, MEPE, LCTL, KCNJ4, STMN2, DKK2, MYOZ3, SLC30A3, CDCA5, H1-1, CAMK2A, RAP1GAP2, NEFL, C3orf80, TSPAN13, VGF, HS3ST2, SV2B, GPR61, PPL, SPTSSB, KCNG3, PNMA3, RBFOX3, CACNG3, FGF13, PDP1, AGBL4, ATP1A3, LIN28B, MAP7D2, OPRD1, KIF17, RAB15, CACNG2, ANO3, EPHB6, GABRB3, LRFN2, KCNQ5, LPAR3, RFPL2, CHD5, EPHA5, CABP1, GABRD, SNPH, KCNG1, SIAH3, ANKEF1, SCN2A, SYT16, SLC7A4, PTPRN, ZNF697, PITPNM3, CCDC177, PRKCG, SLC7A10, SYT7, AGAP2, RBM24, GRM2, KCNV1, PNPLA5, SRRM4, RASD1, PHYHIP, PDE1B, GABRA1, SLC17A7, PTPRQ, TMEM139, RGS17, KRT5, CKMT1B
Column: 41598_2021_99760_MOESM2_ESM.xlsx-S14_DEG_AD_INFxSWM-Suplementary_table_S14_Differentially_expressed_genes_between_INF_and_SWM_in_AD_samples
Caption: low-quality reads, an average of ~ 107,166,000 reads per sample was obtained (Supplementary Table **S1**)  Supplementary Information 2

Genes (464): CKMT1A, KCNJ4, COL23A1, HOXD1, CHD5, DOK6, LPAR3, PRMT8, N4BP3, SLC12A5, KCNH4, ROPN1L, KCNS2, C5orf34, HCRTR2, RBM24, CABP1, CLSTN2, GRIN2B, SULT4A1, TMEM271, CACNG3, SMIM43, ITPKA, IQSEC3, RASL11B, STYK1, MCHR2, SOSTDC1, CHRM1, RXFP1, CAMK2A, CPAMD8, PRR36, PHYHIP, LRTM2, MGAT5B, TSPAN13, CBLN4, NPFFR2, L1CAM, CACNA1G, DDN, KCNC1, B4GALNT1, GLIS1, KCNA1, STX1A, NEK10, PAX7, GLP2R, KCNH3, SLC7A10, PLXNA4, SDR16C5, SYT1, SNTG2, USH1C, INPP5J, NR4A3, RET, CDHR2, APLNR, PRSS3, TSPAN8, KCNF1, TDRD5, EPHB6, CACNB2, P2RX5, NSG1, ST8SIA3, RAB3C, PHF24, FOSB, MBOAT1, SACK1D, SYT4, OPRK1, DRP2, SPRN, ADCY1, DLGAP2, MARCHF11, PTPRN, RAB15, RASEF, FRAS1, JPH3, GRIN2A, AMER3, DNM1, KCNC2, TTC6, STAR, MCHR1, CHGA, LRRC73, SLC27A6, LINGO2, RAPGEFL1, CLGN, DLGAP3, SHC3, FAM153A, SLC17A7, NELL2, BDNF, RGS4, PTGER3, ULBP2, PNPLA5, AQP9, NMNAT2, ATP1A3, LY6H, KCTD16, CKMT1B, SLC7A4, ST8SIA5, PTPN3, GRM2, ZNF503, RAB6D, KRT5, CHRNB2, SLC13A5, EGR1, ELMOD1, FAM187A, ATP2B2, CREG2, MAL2, ENC1, TNIP3, NEFM, OPRD1, SLC4A10, BSN, CHAC1, SCN2A, CAP2, OR6A2, KCNG3, EFCAB12, GFRA2, SNCB, PSD, KIAA1549L, SLITRK3, SATL1, ST6GALNAC5, GAP43, TMEM139, SERPINF1, ATP2B3, KANK4, VSTM2L, CPLX2, FEZF2, C11orf87, CHGB, PDP1, SYT16, CPXM2, SH2D5, GABRA1, SCN4B, GCNT4, GJB6, SERPINA3, ABCC12, KCNQ5, GPR61, SLITRK4, HPCA, MAS1, ANKRD33B, ADAMTS16, MCTP1, SMPX, DCAF12L2, BMP3, SLCO2A1, VSTM5, TNNT2, CCDC177, TRIM54, RNF148, SYNPR, FBXL16, MYOZ3, ROS1, NPTX1, PTPN5, CAMKV, NELL1, DACH2, RHEBL1, SHISAL1, LCTL, ABCG8, SOHLH1, KLK7, BLACAT1, RRAD, CHRM3, LYPD8, PPP1R14C, TMEM130, MCTP2, RTKN2, NIPAL2, INA, NEFL, KIF17, RGS17, MYADML2, KIF12, ADCYAP1, SLCO4C1, HOOK1, SYNPO, TUBA8, PPL, KCNK9, GABRD, TTC9, DLGAP1, SLC6A7, SMIM32, ENTPD3, SCN8A, HUNK, ADD2, DNAAF19, NWD2, ZNF697, PATE2, DUOXA1, CACNB3, SLC22A10, KCNS1, RBFOX3, RFPL2, ISLR2, GRHL1, SYT3, TTC39A, MEIS3, EGR3, EPHA5, FSTL4, THEMIS, F5, TMEM233, AGAP2, GREM2, STAT4, H1-1, TNNT1, SLC6A17, TAFA1, STMN2, GABRG2, PNMA3, NTSR1, LRRC53, ABRACL, NETO1, PACSIN1, ATP2B1, ANKRD30B, OR7D2, C1orf115, KCNK4, RNF43, FGF13, MEPE, ITPR1, FHL2, ZBBX, OLFM3, ANKEF1, SP9, SHANK2, LIN28B, CRLF1, ISLR, GPR150, PDE1B, INSM2, SMYD1, MAP7D2, WNT10B, GABRB3, PTPRQ, MPP4, SYT7, DNAJC5G, C2orf80, UNC13A, SCN3B, PRRG3, HS3ST2, AGBL4, NUDT11, FBXO40, CA7, CAMKK1, PCSK1, PTGES3L, PRSS35, CYP4F12, SRRM4, PIRT, CACNA1B, SOWAHB, ACTL6B, VGF, TPX2, GRIN1, CLVS2, TRPC5, GLB1L3, CELF3, CDCA5, DIRAS1, PNMA5, STC2, RAP1GAP2, SH2D1B, SNPH, CPNE9, MAPK13, HAPLN4, RIMS3, RASD1, HCN1, KCNT1, ANO3, KRT17, RNF133, BMAL2, TRIM17, TAFA4, SLC22A13, B4GALNT3, COL26A1, SYN2, CDH12, PTH2R, CFAP92, C1QL3, RAB3A, GABRA5, NRAP, ZNF804B, LRFN2, ANKRD2, UNC5A, PDE4C, KLHL14, KCNG1, PRKCG, CPNE5, POSTN, RTN4RL2, KCNB1, SERTM1, CCK, TCHH, ZMAT4, FGF9, BUB1B-PAK6, CDK5R2, SYN1, PCSK2, XKR7, MARCHF4, ATF3, GABRA4, CPNE4, TBR1, TNFRSF25, CCKBR, OLFML2B, EPHX4, PGAM2, SCRT1, LOXHD1, SH3GL2, CDH9, ITGBL1, C4orf50, VASH2, GABBR2, SV2B, DIRAS2, DMTN, FAM163A, SULT1A2, IL1RAPL2, RASGRP1, CCNO, CHN1, VWDE, CACNG8, SPTSSB, NLRP2, SYT5, CRACDL, H4C1, EGR4, NGEF, OR2AG2, GALNT9, SLC22A9, SNAP25, VWA7, OCA2, EXTL1, DRGX, DUOX1, TESPA1, CRH, SLC30A3, F12, TRHDE, KCNV1, DKK2, RAD51AP2, SVOP, UBE2QL1, THY1, C3orf80, MRAP2, GPAT3, GPR22, GDAP1L1, KCNIP4, TYRP1, RPH3A, SLC26A4, ANKRD34C, FGF10, MAMDC2, CHRNB3, TXK, ADAM11, CAMSAP3, CACNG2, ADAMTSL1, RBFOX1, LNX1, IGSF22, VSNL1, IL12RB2, PITPNM3, PHOSPHO1, SIAH3, ICAM5, KCNAB2, SUSD4
Column: 41598_2021_99760_MOESM2_ESM.xlsx-S14_DEG_AD_INFxSWM-Unnamed_2
Caption: low-quality reads, an average of ~ 107,166,000 reads per sample was obtained (Supplementary Table **S1**)  Supplementary Information 2

Genes (22): RORB, TNC, APLNR, AQP1, SLC17A6, VIPR2, ADAMTS4, SNCG, PVALB, TPH2, CUX2, BCR, LRP2, HCN4, TDO2, KLK6, CD44, NEFH, ADRA1D, SYT2, NEUROD1, DUOX1
Column: 41598_2021_Article_99760.nxml--Gene
Caption: and proposed as a potential blood-based biomarker for AD20. Among the protein-coding genes (Table **4**)  DEG in ALL between HC and ADPTGER3LIPGLTBP2PTGISKIF25ADAMTS18COL3A1HLA-DQB1CHRM5HLA-DRB5

Paper: PMC8511061 (part 2 of 2)
